Paper: PMC8224898
Gene lists read by software from the paper's tables and supplementary files (Rummagene). Names were converted to human gene symbols, whatever the organism studied; row order is not kept.

Column: pntd.0009507.s010.xlsx-COMPLETED_ADDITIVE_DOMINANT-Gene
Caption: regression under the additive model are shown in Fig 3 (See also S4 and **S5**)  Firth’s Logistic Modelling for CZS using the complete dataset (n = 40).(XLSX)  Click here for additional data file
Genes (23): ADGRE3, C1QTNF12, DISP3, DOCK1, FBXO34, HP, HPS6, LCT, LENG8, MCM6, MESP2, MYO15B, MYO1C, NAV2, SCGB1D2, SERBP1, TACC2, TNPO3, TRAPPC9, TRIO, TTYH1, ZRANB1, ZSCAN22

Column: pntd.0009507.s009.xlsx-REDUCED_ADDITIVE_DOMINANT-Gene
Caption: Firth’s logistic regression under the additive model are shown in Fig 3 (See also **S4**)  Firth’s Logistic Modelling for CZS using the reduced dataset (n = 35).(XLSX)  Click here for additional data file
Genes (13): ADAM33, ADGRE3, C1QTNF12, DGKG, FBXO34, GAB4, HP, HPS6, IL6, LENG8, MYO15B, TMEM183A, WAPL

Column: pntd.0009507.s007.xlsx-S2_Table_Inborn_errors_in_CZS_r-GENE
Caption: rare SNVs computationally predicted as potential candidates to cause damage spread across 33 genes (**S2 Table**)  Potentially pathogenic variants in CZS patients.(XLSX)  Click here for additional data file
Genes (33): C6, CACNA1E, CAPN3, CFAP43, CHD4, COL2A1, COL4A2, COL9A2, CRB1, DCHS1, DHX30, DNM2, EGF, ERCC6, FBN2, FGFR3, FIG4, FLNB, ITGB4, KMT2A, LMNB2, MSH6, PLEC, PRDM16, RNF213, SHH, SYT2, TERT, TLR2, TLR3, TNXB, VANGL1, ZNF423

Column: pntd.0009507.s012.xlsx-gene_bases_analyses-Gene
Caption: approaches (lowest p-value C-alpha < 2.18x10-11 and lowest p-value SKAT Binary Adjusted: 4.1x10-4; S6, **S7**)  Gene-based association test using the complete dataset (n = 40).(XLSX)  Click here for additional data file
Genes (29): AHNAK, AP5Z1, ARIH1, GFI1, IL12RB2, INMT, IRAK2, LTF, MYO9A, OR10AG1, OR4C15, OR4C16, OR5D14, OR5I1, OR5W2, OR8I2, OR8U3, PERM1, PREX2, PTCHD3, RADIL, RARS2, SCN5A, SLC6A6, SLFN13, WASF3, ZFYVE19, ZP4, ZPR1

Column: pntd.0009507.s011.xlsx-gene_bases_analyses-Gene
Caption: both approaches (lowest p-value C-alpha < 2.18x10-11 and lowest p-value SKAT Binary Adjusted: 4.1x10-4; **S6**)  Gene-based association test using the reduced dataset (n = 35).(XLSX)  Click here for additional data file
Genes (23): AP5Z1, DTHD1, GFI1, IL12RB2, INMT, IRAK2, LTF, MCTP2, MYO9A, MYRFL, NTPCR, OR10AG1, OR4C15, OR4C16, OR5I1, OR5W2, OR8I2, PTCHD3, SLC5A1, SLFN13, TAS1R3, ZFYVE19, ZNF257
